Gene lists read by software from the paper's tables and supplementary files (Rummagene). Names were converted to human gene symbols, whatever the organism studied; row order is not kept.

Genes (51): PRC1, PRDM6, AGMO, PFKP, SEC16B, CTNNBL1, ADIPOR1, GNPDA2, MTMR9, NOTCH2, FTO, KCNJ6, CDC123, CAMK1D, WFS1, TSPAN8, HNF1B, KCNJ11, GULP1, TCF7L2, AIF1, NCR3, MAF, ETV5, PTER, MC4R, ADIPOR2, CDKAL1, CREB5, JAZF1, MTCH2, GCKR, NEGR1, KCTD15, MTNR1B, THADA, SLC30A8, HHEX, SH2B1, CDKN2B, CDKN2A, LGR5, INSIG2, IGF2BP2, TMEM18, ZFAND6, NAMPT, LPL, PPARG, ADAMTS9, DGKG
Column: srep02173.nxml--Gene_Name
Caption: we also analyzed the combined set of genes linked with these two disorders (see **Table 1**)  The analysis of Risk genes associated with obesity and type 2 diabetes in adipocytes after treatment with and without SPIONsNEGR1SEC16BADIPOR1ADIPOR2TMEM18INSIG2ETV5DGKGGNPDA2NCR3AIF1NAMPTMTMR9LPLPTERPFKPMTCH2MAFSH2B1MC4RKCTD15CTNNBL1NOTCH2THADAPPARGADAMTS9IGF2BP2WFS1CDKAL1JAZF1SLC30A8CDKN2ACDKN2BCDC123CAMK1DHHEXTCF7L2KCNJ11TSPAN8LGR5FTOHNF1BPRC1GCKRTMEM195ZFAND6KCNJ6CREB5PRDM6GULP1MTNR1B

Paper: PMC3707025
